Paper: PMC8477071
Source: Rummagene, which extracts columns of genes from supplementary tables. Genes are given as human symbols even where the study used another organism, and not in the table's order.

Column: ol-22-05-13064.nxml--Gene_name
Caption: The overexpression status of COPS subunits in different parts of HNSCC are presented in **Table I**  Expression of the COPS families in head and neck squamous cell carcinomaCOPS1COPS2COPS3COPS5COPS6COPS8
Genes (6): COPS2, COPS3, COPS5, COPS6, COPS8, GPS1
